Paper: PMC7859474
Source: Rummagene, which extracts columns of genes from supplementary tables. Genes are given as human symbols even where the study used another organism, and not in the table's order.

Column: ol-21-03-12484.nxml--Gene_name
Caption: After harmful predictive filtration, there were 21 residual differential mutation sites, involving 21 genes (**Table II**)  Whole exon sequencing results of patients with nasopharyngeal carcinomaFRG2BCUBNPRAMEF4DDX11ZNF705AOR4F4OCA2DUOX2GOLGA6AABCC11DNAH17CARD14APOBCOL4A3RGPD1SPATA16ITGA9FABP2FRG1AQP7ANKRD20A2
Genes (19): FRG1, DUOX2, DNAH17, ZNF705A, CUBN, ITGA9, FRG2B, DDX11, OCA2, AQP7, SPATA16, CARD14, PRAMEF4, APOB, FABP2, RGPD1, ABCC11, COL4A3, GOLGA6A
